Paper: PMC8783675
Gene lists read by software from the paper's tables and supplementary files (Rummagene). Names were converted to human gene symbols, whatever the organism studied; row order is not kept.

Column: jciinsight-6-146945-s173.xlsx-Table_6-Supplemental_Table_6_Resulting_876_DE_genes_encoding_N-glycosylated_proteins_from_TCGA_dataset
Caption: Supplemental tables 1-9
Genes (101): CD34, DPP6, ITGA9, SULF1, JAM3, MMP13, DCN, MASP1, PRIMA1, EFNB2, TINAGL1, LEPR, FAM171A1, LCAT, SELP, MET, ABCA8, MAP1B, CADM3, H6PD, RPN1, IGFBP6, MME, GLG1, PRNP, IGF2, SLC24A2, ATP6AP1, IBSP, C7, MMRN2, PKD2, ABCA6, F11R, CALR, SMOC1, FCER1A, TMEM117, EFNA5, PROS1, PROC, HM13, COL14A1, CHL1, UBAP2L, FGFR1, TF, FLRT2, MFAP4, COL6A6, HYAL1, IL6R, NCAM1, RELN, JAM2, TFR2, ITGA6, FAT2, LMBRD1, STEAP4, SGCE, ABCA9, SLC9A6, SPARCL1, CES2, LGR4, SFRP1, EPHA2, NTRK2, CD36, TSPAN2, MMRN1, ADAMTS5, DNAJB11, BACE1, SAA4, TFPI, S1PR1, CCL11, CD59, CFI, NLGN4X, EGFR, APOD, F10, PAMR1, MMP1, MRAP2, ABCG2, OGN, SCPEP1, SIRPA, CLCN6, LYVE1, FAT1, CRYAB, F3, ATP1B2, A2M, LIFR, TRPC6

Column: jciinsight-6-146945-s173.xlsx-Table_6-Unnamed_3
Caption: Supplemental tables 1-9
Genes (101): CHST7, FGL2, EPDR1, SOD3, ERGIC1, SGCB, CLEC3B, NEU1, SLC19A3, TEK, MYOC, ACE2, CLN3, KIT, CUBN, CGA, GPLD1, BCHE, ITM2B, PIK3IP1, P4HA1, MFGE8, TLR3, MERTK, TNFSF4, ANPEP, CDH13, IFNB1, IL4I1, SERINC1, PIGT, SUN2, CNTN3, BMP2, PLAUR, SLC2A4, ALPL, PRELP, SLC9A9, CMA1, DNER, TSPAN13, ICAM2, ACVR1, TLR4, FOXRED2, RPN2, ROBO4, VWF, ABI3BP, COMP, F8, DNASE2, CD276, ITGA7, KCNE1, CNTN1, BSCL2, CA9, CDH5, AOC3, IL21R, CNTN4, PARM1, FN1, CLCA4, SERPING1, DPP4, KDR, APOB, PTPRZ1, FGF9, AGTR1, CES1, TAPBP, LPL, HBB, PTPRM, DPEP1, NAALAD2, LINGO1, ADAMTSL4, ACAN, ST3GAL6, LAMA2, GRIA4, FLT4, CHST2, PTGDS, SLC13A5, STAB2, TSPAN8, GYPC, PTGS2, ERMP1, DSG1, BGN, FZD5, VIPR1, GBA1, CD80

Column: jciinsight-6-146945-s173.xlsx-Table_6-Unnamed_6
Caption: Supplemental tables 1-9
Genes (101): LMAN2, SLC4A4, NRP1, TYRP1, IL6, LRIG1, RHBDF1, FAS, NCSTN, LRP1, OLFM1, NFASC, PMP22, CLU, SSR2, C1RL, HLA-E, ANO6, FOXD3, MPO, TFDP1, DNASE1, IGSF8, FAP, PECAM1, STS, CD40, RET, FBN2, PCYOX1, CFB, NUP210, MCOLN3, CTSD, APLP1, EFNA1, TTYH3, SLC23A1, IL12B, SLC19A1, PNLIPRP2, C4BPA, CLPTM1L, ADAMDEC1, ITPR1, CLPTM1, MCAM, TNN, VIM, GOLM1, KCNA2, CHST11, FKBP10, PTPRG, GRIN2A, GAL3ST1, ITGB3, GGH, ADAMTSL2, PLTP, MRC1, NT5E, CALHM1, ABCC6, TMED9, MMP27, MOGS, GLB1, ATP13A1, LAMC1, LRP6, PZP, CAPZA3, TNFRSF21, NOMO1, LAMB2, C3, ESAM, CD163L1, SEMA7A, SIRPB1, SPEN, F12, CLDND1, OLR1, POSTN, OXTR, YIPF3, CD1C, DLK1, GAS6, MAN2A2, RNF13, ELANE, RHBG, SIAE, MYC, STIM1, CEACAM5, GRIN2B, SYNPO

Column: jciinsight-6-146945-s173.xlsx-Table_6-Unnamed_9
Caption: Supplemental tables 1-9
Genes (101): ITIH3, ACP2, CEACAM6, C6orf120, EPO, HBEGF, LY75, ASPH, CDH2, IGFBP3, PIGR, MUC1, COL12A1, ERLIN1, GALNS, BTN3A1, IFNAR1, ABCA1, GANAB, C1R, TIMP1, GDF15, ORM1, SPON1, MARCO, NAGA, HYOU1, RAET1G, VEGFC, CDKN2AIP, GABRB3, FSTL1, ULBP2, NRG1, CBLN1, IFNAR2, HPN, RTN4R, KCNH6, CNPY3, IL1RAP, PPT1, CTSF, LILRB5, ITGB1, SLC14A2, FAM3D, C6, CDH6, FIP1L1, ERAP1, ANGPTL6, SERPINF1, CA11, BSG, PTTG1IP, MAL2, C5, HLA-C, CFH, TSHR, KLK5, ITIH2, MST1R, SLC2A1, OIT3, PROZ, TFRC, SERPINH1, PI15, SULF2, PTPRS, ENTPD6, ITGA1, F2, FCGR1A, PLBD1, C1S, APOM, HCFC1, CPM, BST1, SLC3A2, LTA, FOLR2, SPP1, TGFB1, HSD11B1, AADAC, HEG1, ECE1, COL17A1, PPT2, EMILIN2, PROCR, A1BG, CLN5, LAMA4, IGFALS, PPIB, GFRA3

Column: jciinsight-6-146945-s173.xlsx-Table_6-Unnamed_12
Caption: Supplemental tables 1-9
Genes (101): CFP, PODN, HSP90B1, TSPAN4, AFP, ERBB2, CCR4, CREB3L3, CD1A, ASPN, GMEB2, TMX3, HTR1F, CA6, SLC29A1, SLC46A1, TYRO3, SMPDL3A, CD300LF, ITFG1, TLR1, FBLN1, CXCR4, L1CAM, IDS, NFRKB, DSG3, GLP1R, ORM2, NTNG2, LAMA1, ADAMTSL1, TOR1A, TPST1, FCN2, BST2, F7, P2RX4, ANO7, CNTN2, TXNDC15, SIGLEC7, SERPINC1, PRG2, NOG, GAA, RNASET2, KNG1, CREG1, GPNMB, SHBG, KLK6, CP, FOLR1, PRF1, SERPINF2, MAN2B1, SCTR, TSPAN1, ICAM5, CD47, SLC44A4, WNT2B, THY1, FCGR3A, ERGIC3, PILRA, KCNK1, PRSS22, CD244, IL17RA, MEGF8, AEBP1, KLKB1, AMY1A, BTN3A3, CALU, PON3, CSF3, DCBLD1, ITGAX, INHA, CRB3, BTD, TMED4, SLC1A4, ENPEP, TOR1AIP1, NPC1, PTPRN, BTN2A1, LTF, ST3GAL1, SYN1, RNF130, PRB3, GRN, CTSA, PLAT, TPBG, EPHB2

Column: jciinsight-6-146945-s173.xlsx-Table_6-Unnamed_15
Caption: Supplemental tables 1-9
Genes (101): APP, NPR3, MPZL2, CPVL, GCGR, CD14, PRB2, SLC4A1, MFSD8, MUC4, CNNM4, ECM1, FREM2, CD40LG, FIBIN, F13A1, ST8SIA2, OLFML3, ITGAL, PTGIR, MINPP1, HP, TMEFF2, ITIH4, DPP7, EPCAM, SIL1, ENG, CFTR, SLC26A3, SUMF2, F2R, GLRA3, QSOX1, HLA-A, PLOD1, IGF2R, ST14, CTSB, SIRPG, HHIP, SLC39A6, XDH, RNASE2, CD69, TG, KCNJ3, RXFP1, SLC39A14, LALBA, CPNE9, ITM2C, MSR1, FAM20C, SLC6A1, PTCRA, DDR1, FAM171A2, FBLN2, ZP3, QPCT, LAMP3, ABCB11, LIPA, SERPIND1, IL6ST, ADAM22, LIF, ITGB4, ST6GAL1, HLA-B, RHCG, TLR5, ENPP4, PRG4, RNASE1, STAB1, GNS, SLC5A1, KCNH2, C4BPB, SCARB1, NOX1, NOMO3, SCARB2, KLK3, TCN1, APOC4, DMBT1, GABBR1, SELL, ATRN, FOLH1, MFAP5, SLC38A4, RCN3, THPO, RAMP3, PAPPA, SLC5A3, NEO1

Column: jciinsight-6-146945-s173.xlsx-Table_6-Unnamed_18
Caption: Supplemental tables 1-9
Genes (101): HPSE, FETUB, ORAI1, CHI3L1, MAG, GUCY2C, TNFRSF11B, MIA3, CD22, HTR7, CADM4, SYPL1, IFNG, SLC29A2, CTSH, LPAR4, ABCA4, TNFSF13B, AGRN, HLA-DQB2, SLC6A4, AP1AR, PRLR, CSF3R, LRG1, IL7R, DSG2, STT3A, SEMA4B, CTLA4, POMC, MR1, F13B, LBP, PLXDC2, THBS2, INSR, HGFAC, EPHA3, IGSF11, DSC2, CSF2RA, BMP1, PLXNB2, ACE, LSAMP, LAMB1, LRRC32, BPGM, CSF1R, TMEM62, MUC7, KLK1, PLA2G15, CDC50A, SLC5A5, ENPP7, FKBP9, UGT2B4, AMY2A, TSPAN15, VNN1, FLRT3, EDEM3, CLEC2D, IL33R, ACP5, NPTX1, LYPD3, ADAM10, LGALS3BP, GPC1, SLC9A1, SLC44A1, UGT2B7, SLC22A5, G6PC2, CEACAM8, SSR1, BTN1A1, SERPINE1, CALCRL, SHH, PTK7, PANX1, ERBB3, P2RX7, PDGFRB, ITGB2, XCL1, PTPRJ, SEMA4D, CD6, ALPP, HSPG2, ZFR, CLEC2A, IGFBP5, PDLIM5, LNPEP, PRCP

Column: jciinsight-6-146945-s173.xlsx-Table_6-Unnamed_21
Caption: Supplemental tables 1-9
Genes (101): TLR2, ITGA11, PHC3, SORT1, NPC1L1, PIP, SFTPD, CD96, VCAM1, ATG9A, CEACAM1, APCS, ATF6, COL6A3, TREM2, CA14, SLC44A2, LGMN, M6PR, CYP2W1, CD82, CFHR1, GLA, ELOVL4, HIVEP1, IDUA, LRRC26, ITGA3, CD46, APOE, F2RL3, PCSK9, TAS2R14, CD58, MAFK, CSPG4, CDK12, MAN2A1, P2RX1, NEFH, SERPINA5, KIR3DL1, PRB4, ARSB, STEAP3, CSF2RB, CFHR3, PLXNA1, ABCC1, MPZL1, PON2, ERBB4, CREG2, DNAH10, IL2RG, LGR5, SERPINA3, SELE, SLC22A7, NUP98, NEFL, KCNJ1, ZNF92, MFSD2A, KIAA0319L, SI, WNT3, CD109, ARSA, IL1RN, FCGR2A, F5, LAIR1, CD55, POFUT4, SLC31A1, GUSB, GNPTG, LMO7, HPX, FCGBP, C4A, PTGFRN, CWC27, TM9SF3, TM4SF4, CPN2, ABCG8, FUCA2, NCEH1, GFRA1, DNASE1L1, ICAM3, TSHB, SUSD1, IHH, FCN3, ADAM17, PTPRK, CETP, IGFBP4

Column: jciinsight-6-146945-s173.xlsx-Table_6-Unnamed_24
Caption: Supplemental tables 1-9
Genes (68): CRISP3, PTDSS2, CD1D, LDLR, TTR, IL23R, REN, POFUT1, GDNF, SLC4A7, TRPV6, UMOD, DNAJB14, GGT1, HGSNAT, ANGPTL3, UGT2B15, SORL1, HTR2C, PRTN3, PCDH1, ASAH1, AFM, BPTF, APOL1, NAAA, SLC7A1, IL1R2, NID2, OPRK1, OPTC, ATP1B3, COL6A1, FSHB, NPC2, SUSD2, AGA, LCN2, ITGA2, CD74, RHO, C8B, IL2RB, CPD, C2, FBN1, AGT, CST7, SLC20A2, NUP214, EDIL3, EMILIN1, ICOSLG, COL4A2, CES3, LY96, GRIA2, KERA, RCN1, ENTPD5, GPA33, SERPINA6, LOXL2, CD7, HLA-DRB1, SEL1L, WFS1, LRPAP1

Column: jciinsight-6-146945-s173.xlsx-Table_8-Supplemental_Table_8_Resulting_308_DE_genes_encoding_N-glycosylated_proteins_in_GSE26338_dataset
Caption: Supplemental tables 1-9
Genes (98): C7, F3, EPHA2, CLEC3B, CD59, NEFH, GAL3ST1, HLA-DRB5, CTSF, CD1B, HBB, KCNE1, CD1A, ACKR1, KIT, CD33, SERPINA5, HLA-C, AOAH, C1S, CLEC2D, TMEM26, FCGR1A, JCHAIN, CP, HLA-G, HLA-DRB3, CSF2RA, VCAM1, TNFSF13B, LTF, C2, IL4I1, SFRP1, ADAMTS5, EFNB2, HCFC1, GRN, JAM2, P4HA1, FAM3D, CYBB, SLC6A1, IL18BP, ACP5, GZMA, HLA-DRB1, EPCAM, CBLN1, OXTR, PIGR, SEL1L, YTHDF3, DCN, MAL2, PLXND1, NTRK1, NPTX1, TCN1, SMPD1, ADAMDEC1, LAMP3, CERS2, FCN3, CTSB, CLU, TSPAN9, CPVL, MME, MMP1, IGFBP6, OLFML3, ATP1B1, B3GNT2, IL2RA, CD74, RELN, COL17A1, FCER1A, FN1, LY96, CHST11, CD300LF, FSTL3, MYC, PLOD2, LTBP1, HLA-DMB, GLA, EMC10, DLK1, CD163, PTPRC, EDEM3, SIGLEC7, PLXNB2, APOD, IGF2

Column: jciinsight-6-146945-s173.xlsx-Table_8-Unnamed_3
Caption: Supplemental tables 1-9
Genes (101): CTSA, HGSNAT, FCGR2A, CD14, UMOD, FAM209B, C3, ADAMTSL4, OLFM1, LGALS3BP, CD83, KLK6, KCNH6, ITGAX, NPR3, ATP1B1, SLC14A2, LBP, MAN2B1, SSR1, LRPAP1, KITLG, IL7R, COL6A1, ST8SIA4, SLC2A1, BPIFA2, SLC4A7, LRP1, TIMP1, CNTN1, DSG2, PROS1, ITGA4, CD48, OPTC, CADM4, PTPRC, TRPV6, POGLUT1, ENPP4, MFSD2A, HIVEP1, NPC2, HSP90B1, LALBA, SULF2, TNFRSF21, SIT1, SIRPA, USP9X, CD28, IGFBP4, ACAN, DSC2, ANPEP, IKBIP, PLXNC1, LGR4, PTGIR, GCGR, CTBS, HLA-DPA1, CSF1R, DMBT1, BPTF, DPP4, CHST7, ENPP7, HP, F10, PTK7, PLXDC2, FIP1L1, CD1B, CES1, STIM1, STT3B, LRIG1, NUP214, CD244, HTR2C, PPT1, GGH, CD80, HTR7, TG, SULF1, ICOSLG, SELE, IGSF11, CREB3L3, HLA-A, CD3G, B2M, SAA4, HLA-DRA, SIAE, HEG1, ITGAL, ITGB2

Column: jciinsight-6-146945-s173.xlsx-Table_8-Unnamed_6
Caption: Supplemental tables 1-9
Genes (92): FKBP9, CLEC12A, WNT3, SLC20A2, PRRC2C, HLA-B, NPR3, APOM, LAMB2, POFUT1, LIFR, LAIR1, PRB4, AOC3, GC, PTPRC, RHO, NCEH1, AZGP1, C1QA, PNLIPRP2, PLXNB1, CLN5, PRNP, IGFBP7, TRPM8, FASLG, F7, FGL2, ENPEP, MFAP4, TNFRSF14, LAMA2, CALU, ERMP1, PAMR1, SLC4A4, HSPG2, HLA-DRB5, FCGR3A, AGT, IL1RN, ADGRE5, ARSD, MST1R, TNFRSF11B, ITGA7, HEXA, ATF6, GUSB, P2RX7, TINAGL1, S100PBP, OGN, FSTL1, VNN2, NAGA, TXNDC15, TEK, JAM3, G6PC2, IFNA14, SAA4, COLGALT1, LPL, CP, CD276, LGR5, PKD2, EMILIN2, MAN2A2, FLRT2, LAMP1, ICAM1, SIRPG, HLA-A, ICAM3, F12, DRD5, CDH6, SPP1, CD69, FOLR1, SEMA4B, MAFK, AGA, PTPRK, GNPTG, SGCE, CD52, CFP, BPNT2
